Gene lists read by software from the paper's tables and supplementary files (Rummagene). Names were converted to human gene symbols, whatever the organism studied; row order is not kept.

Genes (116): MIA WWOX PLK1 FLT3 ZMYND10 ADAMTS8 DIABLO TTF1 RBBP8 RB1CC1 NOTCH1 CHD5 CDH13 SEC14L2 EPHA3 BTG2 CSNK1A1 IGF2R AIMP2 EMP1 POU2F3 SGMS1 MCM9 CEBPD CADM4 RAD51C CBX5 SEMA3B RTN4 LRP1B ALOX15 NEDD4 WNT7A UBE4B IGFALS MAP3K4 DLG1 TNFAIP3 ASCL1 EPHB2 PDSS2 PCDH9 TFPI2 ZYX KDM6A DPP4 RPL11 IKZF3 BRD7 SOCS3 GSN IRF1 RASAL2 SFRP1 GLI1 PGRMC2 ZNF668 TCF7L2 CXXC4 HRG CCNC EDA2R ITGB3 GBP1 CTNNA2 MZB1 PYHIN1 CUL5 PAX4 VPS53 BRCA1 HDAC3 CREM SCUBE2 AIMP1 EI24 TBX5 SPRY4 PCDH17 NDRG1 ZFP36L2 VHL ERF TP63 DNAJC11 MAPK10 RINT1 ARB2A EED GLS2 PKNOX1 HLTF LTF PDLIM4 NTRK3 NDRG2 DDX3X CHUK PLEKHO1 PLCD1 PEG3 RBP1 WT1 CHEK1 MAT2A APC SDHA MDC1 CXCL14 ZFHX3 PAFAH1B1 GADD45A RAD23B TANK MAP4K1 ZNF292
Column: Table2.XLSX-Sheet1-ID
Caption: Click here for additional data file

Genes (1012): MUS81 CDH5 EHD3 GGNBP2 PHF6 SHQ1 CHUK IL17A VPS53 LOX CXCL12 SFRP1 TRIT1 PRICKLE1 CCNDBP1 GRIN2A GADD45A HIC1 EMP1 MYH9 IRF3 SAMD9L PLD1 PLA2R1 RBBP8 MTAP DAB2IP FBP1 TOM1L2 IGFBP4 GLIPR1 PRR5 MCC MBD4 CUX1 SOX15 FHL1 PPP2CA GATA5 AHR HOXB13 BTK PLK2 TRIM32 HACE1 RASL10B CNDP2 PRKAA1 MAP4K1 NPM1 CADM2 CDKN2C EXT2 DLK1 NDRG4 FLCN TRIM31 CREB3L1 GREM1 PTEN ESRRB PLCD1 MDC1 MEN1 CXCL14 FBXO31 TP73 ARL6IP5 CDH4 FOXA1 PPP1R1B UBE4B FBXW7 RASSF4 DPP4 THSD1 SMARCA2 EXTL2 CSNK1A1 LRIG3 FOXC1 SIRT6 KDM8 PDX1 LRIG1 SLC5A8 RACK1 ADAMTS9 TAGLN ARL11 PANX2 PLK1 PDCD5 FOXO6 CDH1 ESRP1 PLK5 CEBPD RECK ATMIN GLI1 PDCD4 XPO5 GJA1 ZDHHC2 BMF FOXO1 RB1CC1 PTPN1 THY1 SMAD2 CCN2 ARMC10 NOL7 PDSS2 TET2 MAL HIVEP3 CXCL10 FSTL1 ZFP82 CYB5A RPS6KA2 MADD ARMC5 HLTF DMBT1 IL17RD ALOX15 COPS2 TXNIP FANCG JDP2 MNT RNF144A CNTNAP2 HPGD AXIN2 TSSC4 PAFAH1B1 RUNX3 SERPINB5 CXXC5 ROR2 NEDD4 PER2 CDX2 CTCFL SASH1 IGF2R IGFBP7 EGLN3 GLS2 DND1 TMEM127 TSG101 CDC73 GJB2 PTPRT ASS1 BMPR2 SAFB2 DLEC1 BMPR1A SPRY2 TANK SFRP4 GPRC5A WNT5A GPC3 BAX EBF3 DNAJC11 PHLDA3 HIRA KDM5A CTNNBIP1 VEGFA CASP5 TCHP PLEKHO1 CHD1 RUNX1 CBX5 AHNAK KDM3A KLF6 DUSP9 DOK2 CTNND1 BANP GPC5 DIRAS1 KLF10 PCDH8 ZNF292 VSNL1 FBXO25 MST1 ATM EEF1E1 AHCYL1 CLDN1 MAX EFNA5 HIF1A DIDO1 SPINT2 SLC39A1 CDKN1C PPP2CB PTPN11 DCUN1D3 KISS1 PHOX2A XRCC5 NOTCH3 TRIM62 EAF1 DOK3 IGFBP3 WDR11 EED TFPI2 CCDC154 DOK1 FOXO3 BRMS1 FADD RAD23B GSK3B BRSK1 CST6 AIP WFDC1 TNK1 ST7 CAMK2N1 IRAG1 VDR NR4A1 PTPA TAT CCN6 EPHB3 PDLIM4 PEA15 ZBTB16 SDHB EHF AIF1 MIA2 TGFBR2 LAT2 FOXD3 CAPG TREX2 PHLDA2 RCHY1 CAMTA1 ITGB3 BEX2 DPH1 CDK6 CCAR1 SOX7 G0S2 DCDC2 RIGI PARP1 MOB1B SCUBE2 CFTR ETS2 DCN PRDM1 CLDN23 FH FABP3 FOXP1 BLCAP PNN EGR1 RASSF1 PACRG MINDY3 IDH1 CXCR2 HINT1 DDX3X TMPRSS11A MTSS1 TP53 EPB41L3 HIVEP1 PKD1 ARHGEF12 ARID1A UFL1 AFAP1L2 CUL1 RBM4 GADD45GIP1 CYB561D2 WT1 NGFR AMER1 ESR2 TSPAN32 SCRIB MAP3K4 TRIM15 KDM6A YPEL3 LHX6 RASSF5 SH2B3 STRADA DUSP26 RPRM ZIC1 MT1G HSPB7 HIPK2 SHPRH STARD13 CUL2 GSTP1 ING4 SFN ZMYND10 HTATIP2 ETV6 PROX1 PML PLAGL1 FOXL2 GSDME INTS6 WNT11 MT2A TES H2AX NDST4 RHOA FAT1 CAT ANP32A GUCY2C PRKAA2 ZBTB7C SKIL ROBO1 PDGFRL TSPAN13 VEZT SEMA3B PTPRK SOX1 RNASET2 NHERF1 CASP2 CRNN ANGPTL4 APC LIMD1 ZNF185 BCL6B VHL SPARCL1 GABARAP KLF5 NTRK3 NOTCH2 ACY1 LZTS1 KCNRG PAX6 ZHX2 RND3 LMNTD1 RNH1 PPARA PTCH1 ISG15 RARB STAT1 THRB FYRD1 IKZF3 PCDHGC3 IL24 GNMT PRKCD GKN2 DACH1 CASP8 TWIST2 GSTT1 STK11 RASL11A DMD NRCAM EDA2R EGLN1 SMAD4 SIRT3 LLGL1 NSD3 EDNRB FOXA2 PHLPP1 MYO18B CTNNA3 PAX5 GADD45G CIZ1 NDRG2 SCGB3A1 ITGAV GSN EPB41 SLX4 DUSP1 IFI16 ATR PRDM2 RBL1 PEBP1 PCDH9 BNIP3L FAS NPAS2 HTRA3 TNFSF12 ING2 CXXC4 GANAB HSPD1 CDH13 SPARC ERBB4 DUSP6 PAX4 PRDM5 DIABLO PTPN2 ITGA7 SIAH1 RBM14 NR4A3 ZC3H10 CDKN2B HTRA2 KIF7 DNAI7 MCM9 TSC1 OPCML CSF2 USP12 UVRAG TP53BP1 DUSP22 MSMB PFN1 MXI1 KLF4 PKNOX1 TCF3 DUSP5 ASXL1 UNC5C RBM5 CHFR PYHIN1 ADPRH MT1M DDR2 SYK NUMB FXN PLA2G2A SYNM SFRP5 YAP1 CDO1 BLNK ZNF382 PEG3 CST5 CYGB BLM UBE2QL1 MTUS1 TSC22D1 TP63 LEFTY1 NEDD4L EZH1 NF2 RAB25 TBX5 ACVR1C PTPRC PAIP2 MAP3K8 DFFA DNMT1 RAB7A PIAS1 ITGA5 TNFRSF12A HDAC3 E2F1 CSRNP1 TP53BP2 GBP1 NEURL1 DACT1 HOMER2 BCL10 CEBPA RBMX FLT3 SMCHD1 JUP PTPN12 SYT13 WNK2 RBBP7 IRX1 CDH11 BMP10 CIC TCEAL7 TRIM13 CSMD1 FBXL13 PRDM11 ZYX PRDM4 ESR1 RNF180 LEFTY2 THBS1 CADM4 WNT7A ZFP36L2 ERF XAF1 ARG1 DENND2B PIN1 PLXNC1 PHLPP2 TGM3 SCYL1 LTF TNFAIP3 BRINP1 FBLN1 ZBTB18 LHX4 STUB1 CDKN1A SELENBP1 THBD FOXP3 AIMP2 EAF2 NRSN2 DLC1 E2F3 PTGDR NOTCH1 DNAJA3 RNF111 MAPK9 BCL2L11 INPP4B GNAT1 RUNX2 SPINK7 TNFRSF18 S100A2 CHD5 CNN1 CHEK2 BATF2 RBMS3 SMARCB1 TMPRSS6 PDS5B SOCS1 EPAS1 RNASEL BARD1 AIMP1 ING3 LATS1 GALR1 ID4 ADARB1 DNMT3B CDCP1 KAT5 EXTL1 TFAP2A IGF1 GTPBP4 VIM LATS2 ABI2 GAS1 FOXO4 SIRT4 PTPRD RBM38 ADAMTS8 PPP2R2C TPTE2 TNFRSF10A BTG3 AJAP1 TSC2 ARID2 PRKCB TGFB1 SEC14L2 ERRFI1 MOB1A ASCL1 MT1F NUAK1 BTG2 RBM6 DEUP1 DNAJB1 STK10 PTPN6 FAT4 CADM1 CTCF KLK6 MIA CDKN1B RASSF2 RBL2 EYA4 RB1 CBFA2T3 BMP4 PRKN SERPINI2 ARF1 MARVELD1 LSAMP MLH3 SAFB SIRT1 NBN IKZF2 OSCP1 OSGIN1 RTN4IP1 PBRM1 SALL2 PPARG RINT1 MZB1 IKZF1 ATF3 PLCB3 HCAR2 CD82 RPL5 UCHL1 TGFBI IRF8 KL IER3 PGRMC2 ILK CBL ITGB1 BBC3 SDHA ANXA1 BAP1 EXT1 EEF1A1 FRS3 CABLES1 TTF1 EPHA3 NNAT BASP1 PTPN23 CADM3 FLNA E2F2 ARHGAP29 MCPH1 SAA1 DENND2D IGFALS ALOX15B NKX2-8 TUSC2 SLC39A4 RPS6KA6 VIL1 FUS ANAPC1 KIF1B CNOT3 CREBBP LIMA1 RITA1 EPHA1 TCF4 IFT88 PPM1L DNAJB4 PLAAT2 NPRL2 NR0B2 PAWR PARK7 RASSF3 PPM1A CD4 PCDH10 SIK1 DNMT3A TNFSF9 CPNE7 CAVIN3 ELOA CCAR2 NUPR1 SOD2 PHACTR4 TIPE2 SOCS3 UNC5B PCDH17 IGFBPL1 SPTBN1 MARCKS CTDSPL STAT5A DAPK1 MAP2K4 SUFU LIN9 NDN ING1 PIWIL2 TRIM24 DSC3 DIRAS3 BCORL1 KANK1 UNC5D DAPK3 MYO1A PHB1 ECT2 RASAL1 VWA5A PTPN13 PHC3 LIFR RTN4 CYB5R2 TTC4 TCF7L2 CEACAM1 NCOA5 ZMYND11 SSBP2 SH3GLB1 ECRG4 NFATC2 NOP53 APAF1 CCNC ABCG2 POU2F3 UHRF2 SPOP DICER1 L3MBTL4 EGR2 KRIT1 NME1 KDM3B HBP1 ZBTB48 NF1 CRIPTO CCDC136 PRKAR1A MAT2A SDHD LRP1B ZFP36 IQGAP2 PALB2 PAEP ST13 PPP3CC DKK3 EIF3F AHRR BHLHE41 STAT3 BRF1 MFSD2A LXN RASSF10 MME SGMS1 CMTM5 CDH17 MSH2 DDB2 BRCA1 EPHB4 IRF4 AXIN1 FRK IGFBP5 UBIAD1 BRCA2 MLH1 ING5 EZH2 NIT2 CHEK1 TP53INP1 UIMC1 BRD7 SMARCC1 CYLD BTG4 HEPACAM AKR1B1 SMYD4 ZNF668 KMT2C DLG1 PTPRJ TIMP3 SETD2 COP1 FZR1 DKK1 CREM CACNA2D3 PRKCE DAB2 PINX1 THRA CMTM3 CHST10 TRIM3 IRAG2 RAP1A RPA1 SYNPO2 FHIT IRF1 CD44 SLIT2 HACD4 PGR HOPX TOPORS GPX3 LGALS7 PLAAT4 AIM2 ALDH1A2 RASAL2 PANO1 EMP2 TUSC1 MYBBP1A HDAC1 DCLRE1A BMAL1 ARB2A SPRY4 KRT19 NRF1 TNFRSF10B GADD45B AKAP12 GORAB SUZ12 CITED2 OLFM4 NUP98 DMTF1 NFKB1 NKX3-1 ZFHX3 ZBTB4 PCGF2 PF4 RAD51C BMP2 HNF4A NAPEPLD BECN1 PTCH2 CAV1 DEFB1 AGTR1 DCC SEMA3F RBP1 PLAAT3 BIN1 NRBP1 BCR EI24 HRG WIF1 BICRA EPHB2 LITAF EPHA2 ONECUT1 USP33 IRF5 WWOX TSLP MST1R NINJ1 LRRC4 RASL10A NR2C2 PLCE1 CDK2 SRGAP3 SPI1 PYCARD SP100 ANXA7 POU6F2 RAP1GAP SALL4 RHOB SIRT2 RNF8 MAPK10 CTNNA2 NCOA4 TRIM35 WDR48 CDKN2A AZGP1 EPHB6 PPP1CA SKP2 S100A11 TBL2 DAPK2 PRODH SFRP2 UNC5A SOX11 DSP TMEFF2 RPL11 PLA2G7 GATA4 CLU HECA SRPX KLK10 CUL5 FBXO32 BLID SHISA3 BIK RPL10 HSP90B1 EXTL3 RHOBTB2 SMARCA4 ADAMTS18 ZNF366 TMEFF1 HTRA1 CDK2AP1 PPP2R5C AMH NDRG1 RANBP9 PPP2R1B LRRC3B GKN1 ALPL NR1I2 TGFBR3 MAD1L1 RASSF8
Column: Table1.XLSX-Sheet1-ACHE
Caption: Click here for additional data file

Genes (305): C7 LYPD6 SLC30A2 IL24 IGSF1 PTPRD AGR3 NAT1 IL33 TP63 SEC14L2 CLIC6 GPR173 ADCY1 BPIFB2 TNFSF4 PYDC1 ASIC1 IL27RA EPO PLIN5 PGLYRP2 PGCKA1 NBPF4 B4GALNT3 ACTN2 IYD NCMAP DCDC2 PCDHB16 SOX11 CHRNA1 PAX7 CABCOCO1 OR2I1 PPM1E FAM171B RLN2 SLC13A3 CLEC3A CEP15 GREB1L CDYL2 ADRA2C HS3ST2 NEK10 ZSCAN31 RAB6B SIM2 NXNL2 HOXB13 KCNK1 SLC7A4 ACKR4 SLIT1 FGFR3 GFRA1 CXXC4 ADORA1 EPHA3 NPTX2 JPH3 CASP14 SUSD3 PLIN1 ENTPD8 RTN1 PTPRN ATP2C2 GGT1 STXBP5 CMKLR2 NXPH1 SLC8A2 HAPLN1 ELOVL2 UBD CIDEC ZFHX3 TMEM156 NETO2 RGL3 CFB LIMCH1 EGR3 P2RX2 PLAAT1 TFPI2 CPLX2 CITED4 BRSK2 MINDY4B MST1R ESM1 PPM1J ECRG4 C1QTNF3 PLIN4 TMEM45A EPYC LRFN2 LYZL2 KRT5 ST3GAL1 SAA2 DOK7 SLC9A2 NALF2 ARHGAP36 FSIP1 TUBA3D JCHAIN IGFALS CELF3 PGM2L1 TNFRSF18 SCG3 LRTM2 SERPINB5 LAMC2 CEMIP IRX1 COL9A3 LAMA3 DSC3 FYB2 LRG1 FGFR4 SCN8A ADAMTSL5 LIN28A SFRP1 KCNK2 GLYATL1 RIIAD1 IL20 LAMB3 ACTL8 EPB41L4B AREG AADAT RRAGD BIRC3 CHD7 FABP4 CXCL2 NPY5R ZC2HC1A SYT4 NGFR CMTM4 KCNMA1 PPP4R4 PGR PCDHB10 MAPK10 KCNJ3 ACKR1 SERPINA3 GREB1 SCUBE2 EAF2 DCD ANKS6 ZMYND10 KRT17 PEG10 CITED1 RBBP8 ABAT NKX2-2 SLC34A2 OGDHL ONECUT2 WWOX NPY1R RHBDL1 VWA2 ZNF704 TMEM31 WT1 NEXMIF CELSR2 LTB BEND3 WASF1 PTPRT HOXB9 SAA1 PRAME TPRG1 PDZK1 DDC CORIN SERPINA6 CCDC74B SLURP1 ABCC2 SPEF1 DMRTC2 VGF LRP1B CYP4F22 CCL19 TMCC3 SLC41A2 NSG2 MAOA PCDHB8 ZIC2 SPINK8 ALDH3B2 KRT14 SEMA3B GDNF CHST8 NANOS1 FIBCD1 GPR26 PCDHB13 UNC5A SERPINA5 CALML3 C6orf141 SLITRK6 FGF12 MUC2 CD79A GRPR ARHGAP44 PCSK4 ATP6V1B1 CDK5R2 FAM234B SOSTDC1 MIA TNS4 DAAM2 FLT3 EPDR1 KIF5A CEL ITGB8 MEOX1 CECR2 ATP8A2 CAPN8 TUBA3E ZNF486 VSIG10L CHAD MFAP3L KRT15 COL17A1 RASGRP1 S100B VSTM2L EDA2R PCP2 FAXDC2 ADH1B LTF CCL21 KRT6B ENTREP1 FAIM2 APLN MYCN ALDOC FDCSP SCGB3A1 PCSK1N NKAIN1 ZNF626 TCN1 DSG3 PGGHG CHRDL1 FOXJ1 TTLL7 DOC2B PMAIP1 TMPRSS3 ITGB4 ADRA1B RANBP3L ADRB1 PVALB WASF3 SIX2 NDRG1 RAMP3 SIX1 CD1C BAMBI CCDC89 SACK1E IFITM10 CD24 KLK5 ADIPOQ UBE2QL1 TFF1 GABRP MYH14
Column: Table3.XLSX-Sheet1-ID
Caption: Click here for additional data file

Genes (9): LRP1B WT1 WWOX MAP3K4 PAX4 SEMA3B RBBP8 PKNOX1 EDA2R
Column: fgene-12-783026.nxml--TSGs
Caption: Nine TSGs with non-zero coefficient were included for constructing the multivariate cox regression model (**Table 1**)  Coefficients of nine tumor suppressor genes (TSGs) in the multivariate Cox regression modelEDA2RLRP1BMAP3K4PAX4PKNOX1RBBP8SEMA3BWT1WWOX

Paper: PMC8850650
